Paper: PMC11065319
Gene lists read by software from the paper's tables and supplementary files (Rummagene). Names were converted to human gene symbols, whatever the organism studied; row order is not kept.

Column: nihms-1988580.nxml-Table_1-Enzyme
Genes (9): ALKBH1 ALKBH2 ALKBH3 ALKBH4 ALKBH5 ALKBH6 ALKBH7 ALKBH8 FTO
